Gene lists read by software from the paper's tables and supplementary files (Rummagene). Names were converted to human gene symbols, whatever the organism studied; row order is not kept.

Genes (7): TNF, SERPINB5, S100A4, BCL2, FGFR2, ANGPT1, GAPDH
Column: NIHMS137545-supplement-1.xls-Sheet1-Supplementary_Table_I_Realtime_RT-PCR_primers
Caption: was performed as described (Blackburn et al., 2007), using the primer sets listed in **Supplementary Table I**

Genes (37): CDK2, IFNA1, JUN, BCL2, SERPINB5, BRCA1, TGFB1, ANGPT1, FGFR2, MDM2, CDKN1A, MTA2, IFNB1, NFKBIA, PDGFA, CXCL8, FOS, TEK, SERPINE1, MYC, MMP1, PLAU, NFKB1, IGF1, MAP2K1, BAD, MTA1, BAX, TGFBR1, S100A4, ERBB2, E2F1, CCNE1, CDK4, CDKN2A, TNF, MMP9
Column: nihms137545.nxml--Gene_Symbol
Caption: expression was up-regulated in VMM12 cells in the presence of MMP-1 (shMAMMX vs. shMMP-1, **Table I**)  MMP-1 induces gene expression in melanoma cellsANGPT1IL8MMP9TEKBADBAXBCL2BRCA1CCNE1CDK2CDK4CDKN1ACDKN2AERBB2FGFR2IGF1PDGFATGFB1TGFBR1IFNA1IFNB1TNFE2F1FOSJUNMAP2K1MYCNFKB1NFKBIAMDM2MMP1MTA1MTA2PLAUS100A4SERPINB5SERPINE1

Paper: PMC2788659
